Paper: PMC12750608
Source: Rummagene, which extracts columns of genes from supplementary tables. Genes are given as human symbols even where the study used another organism, and not in the table's order.

Column: fped-13-1700402.nxml-Table_1-Gene
Genes (20): CBL JAK2 IDH1 KIT FLT3 TP53 TET2 SF3B1 BCOR CALR SH2B3 TERT GATA2 RUNX1 WT1 ASXL1 IDH2 BCORL1 MPL ETV6
